Gene lists read by software from the paper's tables and supplementary files (Rummagene). Names were converted to human gene symbols, whatever the organism studied; row order is not kept.

Genes (18): ZMYM3, ITPKB, NRAS, SAMHD1, POT1, XPO1, MAPK1, DDX3X, LRP1B, FBXW7, RIPK1, EGR2, CHD2, KRAS, MED12, BCOR, H1-4, KLHL6
Column: gm451.nxml--Gene
Caption: are likely to confer a significant fitness advantage, have been identified (Tables 2 and **3**)  Low-frequency recurrently mutated genes in CLLXPO1CHD2POT1HIST1H1ENRASBCORZMYM3RIPK1SAMHD1KRASMED12ITPKBDDX3XEGR2FBXW7KLHL6MAPK1LRP1B

Paper: PMC3706960
